Paper: PMC8102873
Gene lists read by software from the paper's tables and supplementary files (Rummagene). Names were converted to human gene symbols, whatever the organism studied; row order is not kept.

Column: DataSheet_1.csv--Unnamed_1
Caption: Click here for additional data file
Genes (30): CCL11 CCL19 CCL21 CCR2 CCR4 CCR5 CD2 CD28 CD3E CD3G CD52 CHIT1 CNR2 DOCK2 FCGR3B FOLR2 FPR1 FYB1 GPR183 GRAP2 ITK LYZ MMP8 MMP9 P2RY12 P2RY13 PENK PNOC PTPRC XPNPEP2

Column: Table_5.xlsx-Sheet1-node1
Caption: Click here for additional data file
Genes (45): AGXT BLK CCL11 CCL19 CCL21 CCR2 CCR4 CCR5 CD1C CD2 CD209 CD28 CD3E CD3G CD40LG CD52 CHIT1 CHRDL1 CLEC4C CLEC4D CNR2 CTSG CYBB DOCK2 EVI2A FCAMR FCGR3B FOLR2 FPR1 FYB1 GPR15 GPR183 GRAP2 IL6 KRT1 LYZ MMP8 NCKAP1L P2RY12 P2RY13 PENK SELE SELP SH2D1A TLR7

Column: Table_5.xlsx-Sheet1-node2
Caption: Click here for additional data file
Genes (50): CCL21 CCR2 CCR4 CCR5 CD28 CD3E CD3G CD48 CD5 CD69 CLEC4D CNR2 CYBB DOCK2 EVI2B FCGR3B FOLR2 FPR1 FYB1 GPR183 GRAP2 ICAM3 IL6 IL7R ITK JCHAIN KRT2 LEP LYZ MMP8 MMP9 NCKAP1L P2RY12 P2RY13 PENK PIK3CG PNOC PRTN3 PTGER4 PTPRC SLAMF1 SLAMF6 SLC27A2 SPN TLR4 TLR8 TRAT1 VCAM1 WIPF1 XPNPEP2
